Paper: PMC9247053
Source: Rummagene, which extracts columns of genes from supplementary tables. Genes are given as human symbols even where the study used another organism, and not in the table's order.

Column: 41598_2022_Article_14297.nxml--Genes
Caption: ribosomal RNA expression levels. All primers used in this study were listed in Table **4**  Primers used in this study18sIFNB1IL6CD8aCD4CD3CD19CD11cXCR1CD80CD86CD206CD163CD56NKp46CD33CD124FOXP3αSMAFAPαTIMP-1MeflinSTINGTNFAIFNAIFNB1 (for FFPE)IL6 (for FFPE)
Genes (17): CD163 CD19 CD33 CD4 CD80 CD86 FOXP3 IFNB1 IL4R IL6 ISLR MRC1 NCAM1 STING1 TIMP1 TNF XCR1
